Source: Rummagene, which extracts columns of genes from supplementary tables. Genes are given as human symbols even where the study used another organism, and not in the table's order.

Genes (12): APOE, DOK7, HGFAC, ESRRG, LPP, ISM1, TOMM40, PRKCQ, CCN4, SLC35F3, ABCA9, RGS12
Column: 12920_2020_Article_667.nxml--Gene
Caption: from 540 subjects, and consists of the measurements for about 500,000 SNPs. There are 8**2**  The top SNPs that CS-LMM identifies in an AD study with two known associationsAPOETOMM40RGS12ABCA9SLC35F3HGFACDOK7PRKCQESRRGISM1WISP1C5orf67LPP

Paper: PMC7038505
